Gene lists read by software from the paper's tables and supplementary files (Rummagene). Names were converted to human gene symbols, whatever the organism studied; row order is not kept.

Genes (5): SI CACNA1A PC CS CD44
Column: healthcare-11-01916.pdf-3-Unnamed_0

Paper: PMC10340667
